Paper: PMC9836643
Source: Rummagene, which extracts columns of genes from supplementary tables. Genes are given as human symbols even where the study used another organism, and not in the table's order.

Column: zookeys-1126-001_article-87635__-s016.xls-Table_S9-Table_S10_Best_models_of_sequence_evolution_inferred_with_MEGA_X_for_the_markers_used_in_divergence_time_analyses_of_the_genus_Otus
Caption: respectively. All other datasets underpinning this article are available as supplementary files (Suppl. materials 1–**16**)  Table S10. Divergence times: sequence evolution models
Genes (7): MT-ATP6 MT-CYB MT-ND2 MT-ND3 RAG1 TGFB2 TTN
